Gene lists read by software from the paper's tables and supplementary files (Rummagene). Names were converted to human gene symbols, whatever the organism studied; row order is not kept.

Genes (409): HIPK1 RAB11A RELB NT5C2 PPP2R2A ATP11B PAM FGD3 HSP90AB1 MEF2D PRDM2 PITPNC1 SH2B3 PELI2 IGF2R ANKRD44 VPS13B RPL23A PLAC8 BNC2 REEP5 FAM177A1 CYP51A1 CAMK1D CYBA GNA13 RAP1GAP2 CTNNB1 RANBP9 UBR5 SPPL3 SETD2 RABAC1 PLCB1 FRS2 RABGAP1L RHOH MT2A SLMAP UBAP1 ERBIN SENP5 RPS19 PTBP2 NFATC3 KMT2E ASXL1 GMDS WDR48 SLC12A2 B4GALT1 RYK MBNL1 HLA-DRB5 AGTPBP1 ATP2B1 ARID1B FYN ZBTB20 HOOK3 PDE4A CELF1 CD3D PSMA7 EPG5 NCALD HIPK2 FOXJ3 ATAD2B SPON2 MTSS1 ARIH1 GRK5 ZFAND3 BIN2 CCNY SPPL2A PRKCH LEPROTL1 SLC38A1 UPP1 PDE3B PRKCE STX8 HERC1 SCAF8 SUSD6 ESYT2 UTY NFKB1 HLA-DPB1 KDM6A RPS2 SYTL3 CCL4L2 CCL3L1 RABGEF1 ZNF331 PTPN2 IKZF2 SLC25A26 RANBP2 USP47 TRPM7 MKLN1 GSE1 CYRIB TRAPPC10 SLA2 SPTBN1 SQSTM1 DENND4C CHST11 VDAC1 TBC1D5 CCDC91 PPP2R2B RAB7A PPP3R1 HIVEP3 PDXDC1 SEC24B KAT6B GNB1 UBE2H TBL1X PIK3C2A PPP3CA ARID4B RPL28 CARD11 PIK3R5 BRD1 GPRIN3 FTH1 EZH2 KANSL1 IQGAP2 IRS2 REL FBXL17 ITK MAN1A1 CMC2 RPS4Y1 XPR1 COMMD1 MYLIP PUM2 ANKHD1 OCIAD2 COX6C DENND4A VIM RAB2A MACF1 EIF2AK3 ITM2A EXOC4 RPS14 OSBPL9 FAM13B CLASP2 RUNX3 PAN3 RBM39 EPC1 NUP153 NAP1L4 PPM1B DOCK5 ISCU ATP9B EML4 PHF20 MYO9B JMY PHF21A FAF1 HTT SKAP1 NEDD9 MARCHF3 CNOT2 MYL12B MSL2 CD6 SMAP2 PPP1R14B NPC1 EIF4EBP1 JARID2 CUL3 ARL15 GCHFR PARP8 TENT4B KLHL2 CDKAL1 POU2F1 CEMIP2 PARD6G CENPC ZFC3H1 MRTFA IL2RB ITPRIP BIRC6 CORO7 WWOX CD53 RAD51B TMSB4X AMBRA1 IFITM2 PTPN12 SIPA1L1 AOAH TNRC6B CHKA FNDC3B PPP3CC CREB1 FAM53B APBB1IP SORL1 GSK3B SLC35D1 TFDP2 CAST H1-4 SH3KBP1 PRR5 STAT4 RASA2 ZEB2 CEP85L INPP5A HELZ CD2 CDC42SE2 ABI1 MICU2 TMEM14B LUC7L2 MAP3K8 RPS26 WAC CCL4 TCF12 ADGRE5 LRBA TENT2 KIF1B DNM2 SMYD3 NIPBL ARID2 BRAF SUCO CDC14A ZBTB16 GBF1 CCSER2 ACTB PIAS1 CDK17 BCR KMT2C LYN QKI RPL27A SYNE2 MADD RCOR1 RPS10 CEP78 ELL2 MARCHF6 PDE4D SCML4 SCAPER DDX3Y TTC38 SMARCC1 UBE2G1 ARHGAP15 POGZ CBLB SLC45A4 SCFD1 PPM1A ATG16L1 NCOA1 CDYL ABTB3 TEX14 MAPRE2 GABARAPL1 FBXO11 PTMA FOXN3 MAPK1 RPS4X ZFAND6 TLE1 RORA DPYD BTBD9 LMBR1 GNG2 STAG1 CTBP2 STIM1 ACAP2 PRKCB CRY1 YAF2 ATP8A1 COG5 UBAC2 HLA-DRA USP36 MAP2K4 NFKBIB INO80D ATG2A RAB5IF CREBBP RAB8B TOP1 TRAF3 QTMAN EHMT1 NFAT5 LPP MED13L RERE NOL4L TGFBR3 MCTP2 DYRK1A FBXW7 ANKRD11 DUSP4 INPP5D CELF2 RPL13A MXD4 RGS1 BTAF1 ARB2A EEIG1 LCORL POLR2A PPP1R16B SLC25A33 ZBTB1 GPATCH8 STK10 CST7 ANKRD17 APOBEC3G ZNF410 PPP2R5E SMURF1 TRAPPC9 ZDHHC20 RLF SREBF2 BCAS3 AUTS2 RPL36A RIN3 ZNF644 VPS37B PTPRJ SIK3 ATXN1 PUM1 KLF12 RUNX1 LITAF RPS12 VAV3 RNF216 COP1 LSM14A KDM2A AP3B1 FAM222B CD247 TMEM87A ARHGAP26 AKT3 CIB1 CHD1 SRPK2 YES1 CMIP LDHA CYTH1 JAK1 LCOR AXIN1 RAB1A AFF4 PACSIN2 UTRN
Column: 41467_2025_60276_MOESM23_ESM.xlsx-Sheet1-Unnamed_2

Genes (328): GABPB1 ZNF148 TAOK3 COTL1 SERF2 RAB7A RAB11A RGS2 ASH1L TNKS COG5 GPATCH8 CNOT4 PPP1R16B VPS37B ZBTB16 IFRD1 RGS1 CD247 EPB41 KLF12 MT2A SLC25A26 ARHGEF7 ARHGAP15 ANKRD11 CTSW RICTOR USP47 ARID2 ARHGEF3 ARIH1 CRY1 BACH2 CDYL FBXL20 RELB SIK3 DYRK1A CD3E FNDC3B TNRC6A CCL3 PHF21A ARFGEF1 RORA ATXN1 ANKRD17 SMURF2 EIF4G3 NPEPPS MAP2K4 EHMT1 PTPRJ SAMSN1 MBNL1 GNG2 HIPK2 HLA-DPA1 HCST NFATC3 KMT2E CUX1 LRBA SMAP2 SESN1 ADIPOR2 SRSF5 AKT3 CCL4L2 PPDPF RABGAP1L HELZ NFAT5 HLA-DRA UBAC2 DNAJC1 HSP90AA1 SYNGR1 SRSF7 TMEM131L UBR5 GZMH PTBP2 YES1 ATR PIK3R5 UBE2H PACS1 RAP1B ITFG1 PFN1 SPIDR PIM3 IKZF2 NEDD9 NRF1 PARP8 VPS13B AUTS2 WWP2 ZFP36 TMSB10 YPEL5 NPC1 SRPK2 B2M FOXJ3 SORL1 RASA2 DENND4C PCNX1 CMC1 UBAP1 SMURF1 SYTL3 IFIT3 NT5C2 RRAS2 STIM1 FNIP1 LIME1 KANSL1 TOX LUC7L2 PRKCQ ATP9B PPP1R12A SPPL2A CHD6 FYN NCOA3 GATAD2B CAMK1D DUSP4 TGFBR2 CFL1 ACAP2 PPP6R3 PITPNC1 MON2 ZFAND6 PPM1B MAPK8 RAB8B ARID1B RUNX1 XRN1 CCL3L1 YARS1 ABCB1 GNB1 TEX14 CCL5 BBX TUBA4A TRAPPC10 FAF1 SSH2 HSP90AB1 GTF3A IL32 FAR1 CREBBP PPP3CC PPP3CA ATP8A1 UBE2E1 RAB10 HLA-DRB1 POLR2A VIM JARID2 DDIT4 HLA-F CCL4 PAN3 SIPA1L1 RFX7 SPPL3 MED13L ANKRD28 RPS26 CRTC3 RPS6KA3 EPG5 CUL3 RFX3 ABLIM1 CERT1 ANKHD1 ATP2B1 MSI2 TBL1XR1 ACTB CYRIB GAS7 MCTP2 TNRC6B FBXO11 HERC1 DHRS3 STAG1 HLA-DRB5 MKLN1 JUNB PEAK1 SKAP1 CDKAL1 PIAS1 ZNF644 CD3G TGFBR3 CXCL8 S100A4 BIRC6 IP6K1 SNX9 AMBRA1 PRKCH RABEP1 JAZF1 PTPN2 HLA-DPB1 CD3D CRIP1 ESYT2 RAP1A MNAT1 AP3B1 PELI2 GZMA FAM222B TRAF3 DUSP2 SH3BGRL3 NCOA1 CARD11 BCAS3 CLASP1 PTPN12 CELF2 HLA-DQA2 OAZ1 ARL15 JUN HECTD4 SOS1 MAP3K2 ZFAND3 TSC22D3 PDE3B LYN TRPM7 PUM2 CNOT6L PAXX CD74 DENND4A CD52 CBLB ATP11B GZMK ZEB2 MAPRE2 MIDN SH3KBP1 BTBD9 FOSB ODC1 PICALM CLASP2 YAF2 CHIC2 WAC TENT2 ATAD2B BTG2 INPP5D FOXN3 S100A10 BMAL1 KDM6A TCF12 SQSTM1 NCOA2 CDC42SE2 XCL1 UBE2R2 BRAF CTBP2 PKN2 CHST11 GNPTAB HOPX PCCA MACO1 PTPN4 CMIP LDHA MARCHF6 ITCH STK39 PLCL2 SBDS POU2F1 KMT2C H1-2 COP1 JUND NRIP1 SEC24B ARAP2 KLF2 MYL6 AGTPBP1 PPP3R1 PPP2R5E TBL1X RC3H1 IRF2BP2 PAM VPS13D BRWD1 CAMK2D STAT4 ARB2A DYM
Column: 41467_2025_60276_MOESM23_ESM.xlsx-Sheet1-Unnamed_8

Genes (317): GNG2 RABGAP1L LYN FBXL20 TRIP12 HELZ ARHGEF7 NIBAN1 IKZF2 SRSF7 KMT2C SERF2 CMIP MARCHF6 GNLY LPIN2 MSI2 YES1 ZFAND3 NFKBIA PPP6R3 MAP2K4 DNAJC1 SIDT1 CARD11 UBE2R2 MBP NCOA2 RFFL OSBPL8 IP6K1 ATP8A1 SRSF2 STIM1 FOSB HERC1 BRWD1 UBE2H MBNL1 TNRC6A RASA2 PAN3 BACH2 TGFBR2 AGPAT4 PARP8 VPS13B BNC2 PPP3CA DYRK1A DDX24 ATP9B CNOT4 XCL2 ANKRD17 QTMAN PTK2B SRPK2 ARL15 CD247 APBB1IP GALNT2 CDKAL1 RAPGEF2 STAT5B CHST11 ARID1B RGS2 AUTS2 PAFAH1B1 CD3E UBAP1 TGFBR3 BIRC6 CXCL8 VAV3 NPC1 ABLIM1 NT5C2 TRPC4AP RANBP9 PAXX BRAF COG5 RAP1B GAB2 VIM PPP1R16B CCL4L2 PDE7A EEIG2 CLASP1 FNDC3B RC3H1 XPR1 TNRC6B EIF4G3 STK39 BTG2 ZFYVE28 MYO9B GNPTAB ARHGAP26 PTBP2 STAG1 USP25 ARAP2 LNPEP AOAH ARHGEF3 SOS1 RORA ABCB1 CDC14A RALGAPA1 SLMAP ITK RAP1A PITPNC1 TOX SBDS PIM3 NRF1 EPB41 CNOT6L STT3B PICALM C9orf78 ACAP2 ZEB2 DHRS3 LMBR1 DGKD ERBIN BTBD9 SLA2 SIPA1L1 RFX3 SMYD3 PELI2 PRKCH FBXW11 RABEP1 HSP90AB1 CDK17 TBL1XR1 ARB2A ARIH1 ITFG1 CRIP1 ANKRD28 PRKCQ ASH1L KDM6A RICTOR SPPL3 MKLN1 MCTP2 IER2 CRY1 PTPRC MPP7 CREBBP PLCL2 NCOR1 BRD4 UBE2E1 UBR1 EPG5 ABTB3 SMURF2 TMEM131L ZNF148 S100A4 HIPK2 CDC42SE2 COP1 TCF12 TNKS SSH2 YARS1 CUL3 RUNX1 QKI MRTFA ZFP36 SPIDR ITCH NCOA3 SKAP1 RAPGEF6 B2M MNAT1 ESYT2 AP3B1 FBXO11 CYRIB MACO1 ARID2 SCML4 NF1 FOS FOXN3 SIK3 PPP3R1 AMBRA1 EPS15 GATAD2B BBX SMAD3 ADAM10 HTT CHIC2 DPYD DENND4A FAF1 NFATC2 P2RY8 GAS7 ATP11B MAPK8 RAB11A TUBA4A BICDL1 EPHA4 UBAC2 MTSS1 CCSER2 RABGEF1 CAMK1D PIAS1 PIP4K2A PTPRJ SYTL3 KANSL1 INPP5D GBF1 SNX9 TBL1X CELF2 SH3BGRL3 RPS6KA5 MAPRE2 HCST NCALD PUM2 DOCK5 TMSB10 SH3KBP1 NFAT5 TEX14 ARHGAP15 NCOA1 JUNB NSMCE2 XPO6 PACS1 LRBA STAT4 FNIP1 NFATC3 CBLB MAPK1 ABI1 PDE3B DOCK8 RPS26 UTY LDHA AKT3 KLF12 ZFAND6 IL32 RAB10 POU2F1 PRKX CERT1 PFN1 MON2 EHMT1 RRAS2 TBC1D22A SAMSN1 MAN1A1 FAR1 TRAF3 SFMBT2 FBXO34 ATXN1 PIK3R5 RAB7A PEAK1 SMURF1 RPS6KA3 RNF38 NEDD9 CTSW FYN YAF2 PAM MED13L RASA3 FOXP1 KDM4C PPP3CC ZSWIM6 PTEN TNRC6C CCL5 HIVEP3 UBR5 DYM DNM2 PHF21A PTMA ASAP1 STIM2
Column: 41467_2025_60276_MOESM23_ESM.xlsx-Sheet1-Unnamed_14

Genes (81): UBR5 GZMH RPS4Y1 DYRK1A GNG2 EZH2 ABTB3 PLCB1 RAB8B ASXL1 ANK3 VIM CIB1 RAB11A S100A4 COG5 ZEB1 BTBD9 ATP8A1 SMYD3 KLF12 PIM3 DDX21 NFAT5 MXD4 HLA-DPB1 ZBTB16 GABARAPL1 EML4 MYL12B TMSB4X XPR1 KANSL1 STAG1 SIK3 PHACTR2 RCOR1 CD82 MARCHF6 CYTH1 FBXW7 VPS37B TRAF3 FGFBP2 PPP1R14B JARID2 RABGEF1 CD3D ZFAND3 ARHGAP15 SLC35D1 HSP90AB1 PRKCH CCSER2 CAMK1D KLRB1 RPS26 SLC12A2 OCIAD2 CDC42SE2 CELF2 CMC1 CDK17 ARHGAP10 MT2A UTRN LPP FTH1 DUSP4 ADGRE5 DENND4A SQSTM1 MAP3K8 SMURF1 RAD51B LRBA AOAH KMT2C USP36 SKAP1 GNLY
Column: 41467_2025_60276_MOESM23_ESM.xlsx-Sheet1-Unnamed_20

Genes (717): ZNF91 S100A10 AGPAT3 SLMAP RIC1 SNRPD2 ITGB2 CHD2 LRCH3 TAPBP NCOA3 IL32 STAG1 MAN1A1 SERPINB9 BCL7C HLA-F S100A4 ATP5F1D RAB11A BTBD1 CHRAC1 ZMYM2 ZNF644 ARL17B ACAP2 RNGTT NME3 IL23R SPOCK2 GCN1 PTPRC MACF1 H1-2 ERBIN BRAF PPP6R3 CWC15 UBE2R2 PFN1 DDX21 ANKRD17 CBL PA2G4 MSI2 CD52 CTSW EPHA4 POLR2K RAP1B METTL26 SENP7 DYM ARF6 DBF4 BTG3 DNAJC7 ENC1 RARA KPNA6 H2AJ GLG1 FOXO3 FBXW7 ANK3 MON2 ZNF100 ANKRD11 CAMK4 NUMB FAM193A TNRC6A YAF2 LIME1 TAB2 IRS2 PITPNC1 NR4A2 DSTN WDR20 PTPRJ SIK3 PUM1 MED13L MNAT1 ZNF75A BLTP1 ERO1B TNFAIP8 PPP2R5C ELOB WNK1 MAEA TTC17 SAMSN1 B2M EIF1 LUC7L2 YPEL5 ATP11B CD3E CELF1 SSR4 GSK3B ITPKB RAP1A LCOR SRSF5 SOS2 ESYT2 MAP2K4 RPS6KA5 LUZP1 HIPK2 QKI SRSF2 PRKCH CNOT4 USP47 PTMA HSPE1 XCL2 FAM222B EPC2 GTF3A RASA3 TNPO3 PFKFB3 CRIP1 TENT2 GZMA CLASP1 GTF3C1 CDC42SE2 MT-CO2 ARHGAP15 GALNT10 ANKRD28 JMJD6 RBPJ PBRM1 ABCB1 NIBAN1 WAC ARID2 LUC7L3 BRD4 RFTN1 ZFAND5 GZMK MANBA AVL9 VPS13D MIF A1BG EPS15 GPATCH8 WWP2 PBXIP1 CD2AP HLA-DRB5 TAMALIN MAP3K1 ABL1 PHF21A HMGB2 KLRB1 KLHL24 TRAF3 PTGER4 CDK17 SCFD1 CMIP USP34 APC PLEKHM2 TC2N PPDPF KDM4C JUND KAT6A GADD45A TUBA4A UBE2E1 HTT HLA-DPA1 FOXJ3 SNX9 PANK2 PUM2 LSP1 TGFB1 GMFG GNB1 PBX4 ARRDC3 PPP1R12A CAMK1D ISG20 AMD1 RPS6KB1 ASXL1 ARHGEF3 DCAF15 NT5C3A UBXN4 COA1 RICTOR IFNG BRD2 CHST11 MT-ATP6 CST7 WAPL TMEM131L PTEN SMAD3 ARB2A BACH2 ITCH TAF2 KIFAP3 VPS53 MGAT4A MSH3 SOS1 CAB39 H3-3B BICDL1 TRMT112 PCNX1 RAB11FIP1 C12orf57 ELL NFAT5 FOXO1 LRBA RPS6KA3 MRPL54 FAR1 PTPN7 TNIK DDI2 NFATC3 TMA7 NSA2 NCS1 CCSER2 KMT2C XPO6 KDM4B TCF7L2 ACAP1 IDI1 ADK NR3C1 BICRAL KMT2E SRPK2 CNST SCAF8 ITFG1 PEX14 SETD5 RPS26 MACO1 DUSP4 VDAC2 WARS2 MARK3 AP3B1 ZSWIM6 CEBPD DUSP16 TEX14 ZFYVE28 MBNL1 RAB3GAP1 TNRC6B ODF2L SVIL NR2C2 TRIP12 CCDC59 CFLAR ZEB1 LPIN2 ATP2B4 SLC9A8 MARCHF7 SERTAD1 RAPGEF6 RFX3 ERP44 PDCD6IP CNBP SLC25A26 USP24 RAPGEF2 DCAF5 UBE3A RASA2 SMCHD1 PMAIP1 TUBA1B PPIL4 LY6E PELI2 PTBP1 CELF2 USP9X ARHGAP26 MYL12A CUL1 PLAAT4 ASH1L HOOK3 KDM2B ANKIB1 CYBA RUNX1 ARAP2 SENP6 SMURF1 NCOA5 RAPGEF1 TGFBR3 TTC39C LMBR1 PLCB1 BTG2 AKT3 UBE2E3 IL12RB2 COTL1 PARP8 EMP3 RNF216 GZMM PPP2R5E PPP2R2A RASSF3 FNDC3B PDE3B PTTG1IP SKIL CNOT6L XBP1 ATP9B GNAS RBMS1 IGF2R NEK7 PIK3CA ELOVL4 MIDN TCERG1 SKI CDYL S100A6 CCDC47 PAXX DDX24 SLFN5 DNAJB1 HIVEP2 FAM117A UBR1 CDKAL1 HAUS3 UBE2H LRRFIP2 TGS1 RAB27A FBXL20 SUB1 TRPM7 MAPRE2 HERC1 YBX3 PRRC2B SYTL2 MKLN1 RIPK1 AKNA AGO2 NEDD9 IRF2BP2 SYNE1 CRY1 RNF213 BRWD1 PHACTR2 YARS1 GPSM3 NT5C2 RB1CC1 AOAH CD247 FOXN3 NBEAL2 NKG7 ZC3H18 RBM39 PMEPA1 ARIH1 SPTY2D1 NFATC2 RANBP9 ENSA TIAL1 BIRC6 NCOA1 TLE5 CYP51A1 CSTPP1 FYRD1 ORC2 RPL41 TYW1 KLC1 SPPL3 CDV3 SEC24B SMAD4 TLK2 MARCHF6 PAN3 FTL SND1 ARFGEF1 MGAT5 DYNLL2 DHX57 XPO4 TXN CBLB ITSN2 RFFL ZFP36 PDXDC1 ERN1 ATXN1 BTBD9 RAB5IF DHX36 ARIH2 CCL5 GPBP1L1 XRCC5 ABTB3 PSMD12 MPP7 PIM3 PKN2 CHD7 KLHL20 HINT1 GPRIN3 ID1 OSBPL8 POLR2A C9orf78 NUP98 JMJD1C PTPRE MAN1A2 MYO5A PHACTR4 PTK2B CYTIP ZNF148 RNMT ABCA1 NAA16 ANKHD1 IKZF2 NF1 EHMT1 TCF12 MT-CYB SLBP TNRC6C CREBBP UBB CXCL8 ARHGEF7 SPIDR ATOSA UBR5 ATP8A1 SATB1 FYN CD44 JUN GZMH SARNP PDE7A TMEM71 IP6K1 SIPA1L1 TBC1D15 KLF2 UBE2K PPP1R13B MAPK8 FAM107B MT-ND5 NEK1 GAB2 ABCG1 GNG2 VPS37B LRIG1 SELENOW CLASP2 DKK3 NOL10 TUT4 HS2ST1 SERF2 NRF1 DENND6A NIPBL NCOR1 NVL DENND4A ARL6IP4 PNN DHRS3 CMC1 ARID1B IL7R PACSIN2 FUBP1 CD37 MAP2K1 PPP4R3B ATP2B1 KANSL3 TMEM219 GATAD2B DYRK1A REX1BD KPNB1 RRAS2 STAT5B SORL1 STK24 ZHX2 KLHL5 DIPK1A AMBRA1 KRTCAP2 DDX3X CTDSPL2 TRAK1 SRSF7 PPP1R16B CHIC2 TM9SF4 HIGD2A RAB7A BRD9 TAF1 IFNGR1 ARL15 MTREX CD99 FTH1 PCMT1 SETX ADNP PPM1B ZNF611 SRSF4 CD74 PPP4R2 ABLIM1 MED15 NSMCE3 OSBPL9 RORA PAFAH1B1 DUSP2 PPP3R1 PNRC1 BMAL1 HNRNPR ZFAND6 CCNY RABGAP1L ZFR TBL1X CHD1 ZNF638 TBL1XR1 RALGAPA1 CUL3 HLA-C PDE4D PTBP2 TSPO H2AC20 REPS1 TMSB10 STK38 N4BP1 WSB1 SUPT3H HELZ CD53 CTDP1 TRA2A KANSL1 P2RY8 AHCTF1 JUNB IVNS1ABP PSMD14 PIAS1 DNAJC5 RALA SNX13 HCST SAFB PPFIA1 CYTH3 ATAD2B PCM1 SNRK CALM1 CDC14A ATP11A PPP6R2 RBM6 H1-3 SLA2 RGS1 PEAK1 COP1 SH3KBP1 NCOA2 GSTK1 TBCD RPS24 COG5 TASP1 SBDS CUX1 FGD3 DNM2 SH3BGRL3 CDKN2D UBAC2 FRYL WIPF1 SYTL3 HSP90AB1 CEP350 KDM6A ZNF721 FBXW11 RABEP1 ACACA C12orf75 FBXO11 TNKS MTMR3 NR3C2 FOXK2 STAT4 USP14 ARID4A DRAP1 POU2F1 MPZL3 ABHD17A SLC38A1 ZBTB16 ZDHHC20 DIP2B CYRIB TBC1D2B RUNX2 BAX CALR UBE3C HLA-DRB1 RC3H1 IFRD1 CARD11 MCL1 HOPX ZFAND3 SEMA4D UBAP1 MCTP2 SMG6 DNAJC1 HNRNPC TCF20 EML4 LPXN CCNC GNLY VPS29 SSBP1 TSTD1 CFL1 AQR IER2 SQSTM1 HLA-DPB1 SREBF2 GP6 SH3D19
Column: 41467_2025_60276_MOESM23_ESM.xlsx-Sheet1-Unnamed_26

Genes (122): CRIP1 STAG1 BACH2 LUZP1 FYN NR4A2 TBL1X SPIDR LGALS1 MRTFA HLA-DPB1 ABCB1 SBDS EPHA4 PRKCH TNFAIP8 B2M HPCAL1 PMEPA1 SIPA1L1 YBX3 ARHGAP26 CLASP1 NFKBIA GZMH CAMK1D AOAH DUSP2 ZFAND3 MBNL1 ZEB1 ABTB3 TTC39C TC2N CNOT6L CBLB ABLIM1 ZFP36 PLCB1 AQP3 TRAF3 RPS26 RAB11A GNG2 MKLN1 CDK17 RORA BTBD9 XCL2 IER2 CD44 NKG7 COP1 PBX4 PITPNC1 ZBTB16 PRKX DDI2 PHACTR2 PARP8 CEBPD CMC1 GNLY TBL1XR1 CCL4 CMIP P2RY8 STAT4 RASA3 MPZL3 MT-ND5 TMEM131L FAM107B AUTS2 CXCL8 SERF2 BICDL1 MED13L VPS37B MAPRE2 KDM6A PELI2 CCL5 CELF2 FOXN3 RPS4Y1 NFAT5 PDE3B SORL1 GADD45G ATP2B1 FBXO11 CDC14A JUNB GZMK SNX9 C9orf78 RGS1 FAM43A CDC42SE2 NFATC2 CTSW MACO1 DUSP16 ATP8A1 FTH1 BTG2 MARCHF3 TMSB10 SYTL2 DENND4A IFNG CD74 PTPRJ SIK3 CHST11 GZMM KLRB1 ITCH AMBRA1 ZSWIM6 NIBAN1
Column: 41467_2025_60276_MOESM23_ESM.xlsx-Sheet1-Unnamed_32

Genes (579): ELMO1 IRAG2 SS18 TCF12 ELL2 FAM117B IRS2 CD247 PLCL2 UBAP1 EXT2 SELENOK CERK POLR2A DYRK1A EHMT1 UIMC1 SIPA1L1 VPS13A EIF4EBP1 UBR5 WDR86 USP24 ERC1 SLC35D1 LIMD2 VCP DCTN4 MSL2 XPO4 CD6 PAN3 RUNX3 TTC7A PDE4D SPPL2A SKIL BCAS3 DOCK10 GCHFR FAR1 THRAP3 FBXO42 FER PPP1R12A HIPK2 ASH1L IDS ZFR SCFD1 GSE1 DNAJB1 NUP214 HTT BPGM HUWE1 ZNF827 SUCLG2 CYP51A1 MT-CO3 ZBTB35 RAPGEF2 GP6 MYO5A UPP1 GNB1 TPST1 PPP1R14B BABAM2 TRAPPC9 TRPM7 NFATC1 MSI2 IL27RA RBM33 WDR26 ATP9B HLA-E UBE2E3 CDKAL1 BIRC2 TXNIP RPS11 PPP1CB GNA13 TMSB4X ITSN2 CREB1 NCALD AGTPBP1 CAMKMT CCNY CCL5 CALM1 SAP130 UBAC2 SMAP2 SMCHD1 ADAM17 WDR3 SSBP2 PDCD4 HBS1L RFX3 DYM GSK3B CRY1 TAF4B FBXW7 AKT3 RICTOR REV3L PRRC2B ACO2 STK10 RPRD1B ARID4B SNX1 SCAF8 C2orf81 ZNF644 EZH2 YTHDF3 RIN3 NPEPPS KDM4B USP6NL UBP1 NUP153 PSMA7 ITPKB S100A11 BTRC PXK KDM6A FBXO28 RELL1 UST PDE3B LEF1 PELI1 RIC1 XPR1 EIF2AK3 GGA2 NCOR2 ANKRD28 PPP2R2A PTPN2 USP12 KLHL2 SLMAP ATAD2B UBR4 PIK3C2A UBR1 LSM14A FTH1 CDR2 MT-ND4 RPL36A MYL12B LDHA ANKRD17 MAGED1 RNF38 RAD51B WHAMM YAF2 ARK2N LMBRD1 FBXO11 RAB10 PLCL1 TMEM87A MTMR2 B4GALT1 SLA FOXN3 MON2 ATG2A VIM CAMK1D CERS6 INPP5D SLC38A1 XCL1 CTBP2 CTNNB1 PICALM TAF13 LPP SENP2 IP6K2 TEX14 GOLPH3 PCBD2 ZFAND6 SHLD1 FUBP1 GMDS PPP1R16B G3BP2 LMBR1 MT-CYB TGFB1 MARCHF6 FCHSD2 GNAS PAK1 MAPRE2 CXCR4 RPL11 PFN1 MAP4K3 GZMH SIK3 FOXO1 TENT2 GPHN DENND4C NIPBL RHOH MEX3C NCOA1 HLA-A UBE2H PTMA STAT5B CREBBP OGT RAB2A EP300 SLC16A3 BRWD1 APOBEC3G PPP2R2D ZNF14 ADD3 SOD1 BTBD9 GPBP1 ADK LAPTM5 SRP14 TP53BP1 BBX ZNF331 ZNF611 CDYL DOCK2 MICU2 TOX DENND4A GABPB1 SENP5 NPTN NAMPT KMT2C CYRIB SELENOM SREBF2 RAB7A HMGB1 CEP85L PDXDC1 GAS7 SUCO FAM168A NT5C2 RAB1A USP33 MAN2A1 PPP2R5E KANSL1 FKBP11 STT3B STK38 PUM2 TSG101 PACSIN2 UTRN ITFG1 CHD6 EFR3A TXNDC11 MT-CO2 OSBPL9 ADGRE5 SPTBN1 ATP2B1 MT-ND1 AFF3 RPS26 UBE2E1 MT-ND2 KDM2B CARD11 PIAS1 JUN IMMP2L SLC25A36 ZNF407 RANBP2 UBE2G1 ARHGAP26 MOB3A SMAD7 FAM222B FAAH2 CPSF6 GPCPD1 ARL15 BLTP3B INPP5A TNKS CNOT2 ACAP2 ST3GAL5 SOS1 PHLPP1 GBF1 BICRAL PUM1 TBC1D15 ARID2 WDR20 EEIG1 IKZF2 MEF2A RPLP1 CBLB ARFGEF1 MAD1L1 CEMIP2 NAP1L4 KAT6B NFKB1 PTPRE SMYD3 ELMO2 SLC7A5 YES1 SURF4 RPL36AL RGS1 HLA-C STAM ATP6V1H BACH2 MED13L PRMT9 NFKBIB CLASP2 REL ZBTB1 CDC73 PNPLA8 RPS20 RYK HELZ MCTP2 UNK PPP6R3 STAG1 CIB1 KLF12 TBC1D23 FXYD5 ATG16L1 AMBRA1 TBL1X STX5 RCOR1 ST6GAL1 H1-10 EPC1 SMARCC1 VPS26A CCDC50 PARP8 ELF1 AFF1 ANKHD1 SEC24B PRKCH GUK1 MBNL1 CUL3 SUMO1 FAF1 ZNRF2 ERCC1 HIVEP1 PDE4A GABARAPL1 ZNF461 DPYD SPPL3 TBC1D5 JARID2 BCL9L ARIH1 ZMYM2 BRAF CYTH1 MME SCML4 CELF2 ESYT2 TRA2A CDC42SE2 EZR PEX14 ZBTB20 EML4 VTI1A TRERF1 GPATCH8 FOXJ3 ZFPM1 VPS13D HAUS3 HIVEP3 CHD4 SPCS1 FBXL17 TCF7 MAX KDM4C CCDC88C KLRC3 SLC9A9 MALT1 RELB MED27 AOAH ITPRIP CDC14A AP3B1 PPP2CA TUBA4A FOXK1 ZEB1 PPP3R1 EPS15 ATP8A1 SOX4 QKI PDE8A ACTN1 SLC9A8 PSPC1 SLC71A2 MXD4 ZDHHC20 ABHD17B SORBS1 ITCH OPA1 HLCS TMEM63B WAC CHD1 VPS37B DIAPH1 REPS1 TMA7 SCLT1 LYN CD83 CAST CXCL8 MT-ND5 BTAF1 B2M UQCRC2 RABGEF1 RAP1A GNAQ DIP2B LUC7L2 LRBA ARB2A MCF2L2 STIM1 DUSP4 GRK5 ATXN2L LRPPRC KLRC2 VPS13B CDK17 AHCTF1 RPLP0 COP1 TSC22D3 ZC3H18 SCAPER MAP3K1 ACBD6 AFF4 TRAF3 BIRC6 POU2F1 PMEPA1 MKLN1 PPM1B OCIAD2 MRTFA CTDP1 TRIO RRAS2 PHF20 CALM2 ELP1 LITAF RBM39 ZNF83 ZFAND3 FLNB RAB8B REEP5 INO80D SLC10A7 LCOR PITPNC1 COG5 TANK TNRC6B ABI1 RPTOR RIOK1 CHST11 SLC71A1 RABAC1 USP36 CPEB4 ARHGAP15 ABCC1 YIPF5 VAV3 BTBD1 KLF7 ZC3HAV1 NSMCE2 TET3 PIK3R5 NFAT5 LEPROTL1 MT-ATP6 ATP11B EXOC6B HOOK2 RAB11A UBE2E2 RPL13A UTY WDR48 TRAK1 NRIP1 TMEM131L CHKA RTN4 EXOC4 HERC1 RBMS2 ZDBF2 RABGAP1L MAP2K4 CORO7 KDM2A PELI2 SKAP1 PPP2R5A SQSTM1 ISCU SRPK2 NIN
Column: 41467_2025_60276_MOESM23_ESM.xlsx-Sheet1-Unnamed_38

Genes (578): HOOK2 PHF20 PPP1R16B SCAF8 CYRIB SLC25A26 MPZL3 MKLN1 KLHL5 DNAJC1 CERT1 AGTPBP1 FAM107B ATXN1 CDK17 SEC24B DLG1 DPYD TYW1 BICDL1 RNF169 KDM4C SH3KBP1 SH3BGRL3 HS2ST1 FBXW11 APPBP2 IKZF2 BTRC HLA-A GRK5 HLA-DRB1 STAG1 PHF21A USP47 CSGALNACT1 MAD1L1 IFRD1 PPP3R1 BIRC6 CLASP2 GATAD2B MT-CO1 MICU2 MCL1 TGFBR2 PACSIN2 TTC17 ZNF827 CHST11 PKN2 RNF111 DENND4A MT-ATP6 RABGAP1L TRIP12 XRN1 PARP8 RAP1GDS1 ERBIN UBE3A FCHSD2 CUX1 JUN ZDHHC20 RBL2 MT-ND4 FBXO34 MT-CYB MLLT3 ZER1 SKAP1 ODC1 ARID1B FNDC3B MAPRE2 TCF12 SMARCC1 TNIK BTBD9 RNF38 FAF1 PLCL1 FBXO11 MAX GLG1 ARID2 RIPOR2 ZHX2 NFAT5 MT-ND4L CXCL8 MSI2 PHC3 TLK1 ID2 TENT2 ARHGEF7 LRBA GZMM PCNX1 FOXK2 GPHN HPCAL1 ZCCHC7 CBLB ZNF721 BCL2 DUSP4 TMEM131L KDM4B GIGYF2 RYBP SOX4 RSBN1L CALM1 PRKCA PPM1B VOPP1 SRRT CDC27 TNRC6A STT3B ZNF148 LMBR1 RIF1 CCM2 EXOC6B UBAC2 ARFGEF1 PNRC1 VIM EPHA4 PTBP2 IQGAP2 ZFAND6 ANKRD17 MRTFA ATG2A MBNL1 HIVEP1 SMYD3 RFX3 RIC1 NRF1 CLK1 FOXN3 CRY1 TOX RNGTT ZEB1 MNAT1 LRIG1 CDR2 ENC1 MPP7 AMD1 FER PLCG2 DDX3X SMAP2 RAPGEF6 EPS15 KMT2C RPS26 ARL15 UBE2H UBE2G1 ZBTB20 BLTP1 DUSP2 STAT5B NT5C2 TEX14 CELF2 LDLRAD4 XPR1 PHTF2 PUM2 SPPL3 RCOR1 PITPNC1 SOS2 ASCC3 MAPK14 PAG1 PACS1 ATP9B CCNL1 FOSB AKT3 PRKCE ERP44 RAB1A ERC1 TMEM41B RB1 TFDP2 SUCLG2 FAAH2 KLF12 ZFAND5 GPRIN3 DYNC1H1 DOCK2 B2M TRPM7 DENND6A MAML2 SYNE1 EHMT1 FMNL1 RRAS2 UBAP1 MLLT10 NFATC2IP ACAP2 SAMSN1 CHIC2 NR4A2 CROCC DOCK8 CDC42SE2 CYTH1 MALT1 ABTB3 ARFGEF2 RICTOR CCL5 HNRNPH1 PBX4 TSPAN5 PCGF5 CARD11 TRAPPC9 HIVEP2 IL7R ABLIM1 RHOH CDC14A PTPRA PPP1CB RAPGEF2 PDE8A CCDC91 XPO4 MARCHF6 SESN1 TRPS1 FBXL17 LMBRD1 CD8A CUL3 RABGAP1 USP3 RAB7A UBE2K LUC7L2 UBR5 ACBD6 OSBPL8 SNX14 DUSP16 TRAF3 ANK3 MTMR1 FNBP1 SRSF2 PIM3 TANK HERC1 ITCH YES1 RANBP9 STIM1 SNX9 KIF2A NFKBIA RASSF3 LEF1 CD247 KCMF1 WIPF1 MT-ND5 RGS1 PPP2R2A TNKS FYN RFFL EXOC4 CLEC16A SRSF7 STK39 TAB2 TMSB10 SOS1 WWP2 ARHGAP15 NKTR PRKCH VAV3 TLE5 CD74 YAF2 PIAS1 LRRC8C PTPRJ CBFA2T2 MON2 ATF4 RAB11A CCNY ARHGAP26 IRS2 DNM2 CDKAL1 ZFP36 RFX7 PUM1 HLA-C MT-CO2 ARB2A ACTB RC3H1 NCOA2 MME MAP3K1 RPS6KA3 HLA-DPA1 ANKRD28 LPIN2 COG5 CST7 SLC23A2 RELB KANSL1 PPP6R2 BTBD10 RAB3GAP1 ESYT2 ARL6IP4 SIK3 ETV6 TBL1XR1 DOCK10 CDYL AOAH MT-ND3 NEDD9 HSP90AA1 HSPA5 MAPK8 CMTM8 PPP3CA ITFG1 RALA RFTN1 VPS13B USP37 NKG7 RNF216 CALR ZFPM1 SCFD1 PXK MCM9 RAP1B MED27 IER2 MED13L SMURF1 WDR20 SLC4A7 FLNA INPP5A GOLPH3 GSK3B YBX3 SSH2 ATP8A1 NIBAN1 IP6K1 CMIP CNOT4 RAB10 USP34 NRIP1 RAP1A PDE3B PLK3 FRYL ZNRF2 AP3B1 SRSF5 EPC2 AMBRA1 NEU1 R3HCC1L PBRM1 HSPH1 QKI CAST PAFAH1B1 NR3C1 FBXL20 SRPK2 RASA3 CSRNP1 ERCC1 PIBF1 XRCC5 RTTN CAMK2D PDE7A HSP90AB1 DDX24 PSPC1 OSBPL9 PIK3R5 GBP5 SSBP2 FOXJ3 JMJD6 HLA-DRB5 BBX WDR74 TNFAIP8 POU2F1 EPB41 PTK2 PMAIP1 MAN2A1 CNOT6L NEK1 ATAD2B PTMA SMAD7 BACH2 GNAQ NR2C2 BICRAL GNB1 IFNG JUNB LDHA RPTOR DDX21 BRD2 WDR7 TNRC6C HIVEP3 FAM222B ITK MGAT5 FOXO1 COP1 PRKCB SLC38A1 CASK GNG2 ENSA RASA2 ZSWIM6 HLA-F NCOA3 EIF4G2 GAB2 EIF4A1 NCOA1 RYK DENND4C MAP3K2 PPP6R3 TTC7A RPRD2 GPCPD1 RIN3 GZMK FOXP1 NDFIP1 UBE2S NEK7 CEP85L ATF6 DIS3L2 TAF1 MAP2K4 RNF213 FNDC3A HLA-DPB1 CMC1 MARCHF3 RBMS1 ATP11A DYRK1A SIPA1L1 FAM117B ITPKB ZFAND3 HTT HELZ DNAJA1 NUCKS1 CREB1 ZMYM2 CTSW MAP3K4 ABCC1 ADNP COMMD1 ABCB1 HLA-E EFR3A SREBF2 BTG2 PAN3 PIK3CA INPP5D NFATC3 CLASP1 TNRC6B PLCL2 ATP11B ADK LNPEP ELMO1 IRF2BP2 BRAF MAPK1 AGPAT3 APBB1IP QTMAN MT-ND1 NSMCE2 CCND3 HMGB2 UBE2E1 TUBB4B ARIH1 DIPK1A ANKHD1 TUT4 PICALM DENND1B GOLGA8A CAMK4 FUS KDM6A COTL1 PPP2R5E FNIP1 RPS6KA5 SERTAD1 DIP2B UBE2E2 ELOVL5 RANBP2 SNX29 SNED1 UBE2D2 PELI2 SERINC5 AGO3 SERF2 GALNT2 SQSTM1 IRF1 STAG2 CDV3 CAMK1D TBL1X ARHGAP10 CAB39 HIPK2 RNF34 TUBA4A LCOR DDX3Y
Column: 41467_2025_60276_MOESM23_ESM.xlsx-Sheet1-Unnamed_44

Genes (471): ARHGAP15 XPR1 RPS6KA5 DUSP4 DOCK10 AGTPBP1 SNX9 TYW1 EHMT1 ATR FBXW11 MAP2K4 ENSA TENT2 LEF1 POU2F1 MT-ND2 FNDC3A SRSF7 PTPRA MT-CO3 FAAH2 AGPAT4 CALM1 HIVEP1 STK38 MRTFA PPP1R14B USP24 TMEM41B GZMM STAM USP25 NSMCE2 TUBA4A MAPRE2 LRBA CTSW GATAD2B SOS1 CHIC2 GNG2 FAM133B WWP2 SMAP2 APBB1IP HECTD4 RABGAP1L FAM117B PRKCB GNB1 FBXL20 CHST11 XPO4 HNRNPA2B1 IER2 JUND MAP3K1 NAP1L4 SUCLG2 CDC42SE2 KIF2A BTBD10 ATXN1 COP1 HOOK2 PLCL1 ATP6V1H LUZP1 CRIP1 DDX24 GPHN BRWD1 UBAP1 ACAP2 MARK3 PITPNC1 FOXO1 FYN FLNA CCL5 AMD1 RPS26 PARP8 DOCK8 RIC1 FAM222B CNOT4 ZFP36 RFFL MT-ND1 IRF1 SLMAP ABCC1 PPP1R12A PRKCQ JARID2 PELI1 SYTL2 RRAS2 NR2C2 QKI CNOT6L NRF1 PLCL2 PIAS1 ATP9B CLASP1 S100A4 CDK17 TMEM131L MARCHF6 CLASP2 TNRC6C RNF38 ZNF148 MON2 SRPK2 CD247 ANKRD28 PACSIN2 PRKCH CBLB RPS6KA3 HS2ST1 SPIDR WDR48 TANK STAT5B DDX3Y DYM CDC14A BTG2 HELZ GAB2 CCDC91 DENND4C MKLN1 MBNL1 ATP11A ERBIN MCL1 LYST BRD2 CDR2 ZNRF2 KLHL5 EPS15 CAPZB CREBBP CYRIB SMAD7 LMBRD1 FOXJ3 ATP11B IKZF2 BTRC DNAJC1 ABTB3 AOAH ANKRD17 NEK7 LDHA COTL1 CASK MT-ND5 TNRC6B BICRAL AP3B1 SLC9A8 LRRC8D VOPP1 QTMAN RABGEF1 RABGAP1 PDE3B FKBP11 GABARAPL1 MT-CYB PHACTR2 PBX4 RAB7A STIM1 CDV3 BACH2 ARHGEF7 CBFA2T2 CYTH1 HIVEP2 NDFIP1 CUL3 SKAP1 UBE2H SMYD3 CELF1 SIK3 OLA1 NFAT5 RAPGEF2 STT3B PICALM UBE2G1 KANSL1 WIPF1 B2M ARL15 RC3H1 IP6K1 MED13L EXOC2 GABPB1 NCOA3 PRKCE NFATC3 ANKIB1 SREBF2 HIPK2 CREB1 ARFGEF2 ZEB1 ITPKB KDM6B DENND6A MAD1L1 PLK3 DYNC1H1 SLC25A26 ADK TNF AMBRA1 RPTOR PTPRJ SIPA1L1 UBE2E1 ZFPM1 GCH1 SAFB2 MICU2 CELF2 TNPO3 ARID2 RFTN1 CMC1 VAV3 UVRAG ELOVL5 CAMK4 FBXO11 PAM FUS MAN2A1 NCOA2 RAP1GDS1 ZFAND6 PBRM1 SENP7 PHTF2 PAN3 BCAS3 GRK5 LMBR1 CAMK1D RAPGEF6 NKG7 UBR1 AFF1 ZSWIM6 VIM GRAP2 PDE7A HNRNPU R3HCC1L SGMS1 PIK3R5 KDM2B SEC24B SOX4 RB1 HIVEP3 FNIP1 MAML2 MARCHF7 ELMO1 MSI2 DDX3X CEACAM21 BBX ZFAND3 RAP1A HSP90AB1 NELL2 GALNT1 FLNB PXK PUM2 NIBAN1 PPP6R3 ARHGAP26 RAB11A TNIK SNRNP200 EIF4A1 PPP2R2A TNKS NOP56 RHOH PELI2 DPYD WWOX ANK3 SCML4 JUN MT-ND4 ARB2A FOXK2 ABCG1 IQGAP1 MAPK8 GLYR1 MT-ATP6 ASAP1 RUNX1 BTBD9 CCM2 CEP85L PPP4R3B DYRK1A TAB2 DOCK9 CARD11 TOX CLEC16A TBL1X BCL9L TGFBR2 TBC1D22A RASA2 PACS1 DOCK2 ABHD17B LPP BICDL1 MED13 GADD45B RANBP9 ATAD2B IFNG PCNX1 NPTN NFKBIA RNF213 FBXL17 PBX3 MT-ND3 TFDP2 ARIH1 GLG1 NCOA1 MT-CO2 ASH1L TCF12 PLCG2 FAM168A CSRNP1 XRN1 PPP1R16B ADD3 GBF1 SSBP2 PIP4K2A RALGAPA1 MPP7 TRAPPC9 PHF21A PPP3R1 UBR5 YES1 LPIN2 ZHX2 RNGTT ITCH S100A9 GSK3B DIPK1A CCNY EXOC6B ZDHHC20 SH3KBP1 APPL2 AKT3 ABLIM1 MTMR1 DGCR2 TRIM33 EEIG2 ARID1B PTBP2 HERC1 KDM6A EPB41 ZBTB20 ESYT2 BRAF GIGYF2 LDLRAD4 SELENOK WDR7 FOXN3 INPP5D UBE2E2 CTPS1 HLA-DPB1 FOSB CRY1 MCM9 PTEN CXCL8 RBM26 ID3 ATP8A1 PTMA CCSER2 USP3 MALT1 HPCAL1 USP47 TTC7A DENND4A CMIP ARMH3 RAB8B NBAS KLF12 DUSP2 TRAF3 FAM120B CRTC3 FAM107B PPM1B UBAC2 FAF1 STAG1 MT-ND4L ADAM10 ABCB1 RALGAPA2 GPCPD1 LRRC8C VPS13B CDKAL1 ABI1 TUT4 GNAQ RUNX2 PPP6R2 TBL1XR1 RFX3 RYK RAB28 COG5 NT5C2 MORF4L2 RAB10 CUX1 SPPL3 TMCC1 RICTOR RBL2 TRPC4AP SSH2 ITFG1
Column: 41467_2025_60276_MOESM23_ESM.xlsx-Sheet1-Unnamed_50

Paper: PMC12125364 (part 2 of 4)
